Paper: PMC2211457
Gene lists read by software from the paper's tables and supplementary files (Rummagene). Names were converted to human gene symbols, whatever the organism studied; row order is not kept.

Column: 1742-4682-4-33-S1.doc-0-Member
Caption: different subfamilies: ABCA, ABCB, ABCC, ABCD and ABCG, based on phylogenetic analysis (Additional file **1**)  Additional file 1Table S1. A list of human ABC-type efflux transporters, with their Swiss-Prot accession codes, synonyms and TCDB classification numbers  Click here for file
Genes (43): ABCC6, ABCC10, ABCC2, ABCB1, ABCD4, ABCA10, ABCC9, ABCG1, ABCC1, ABCA3, ABCA4, ABCB6, ABCB7, ABCB11, TAP2, ABCB8, ABCC3, ABCG5, ABCB9, ABCA9, ABCB4, ABCA13, ABCC5, ABCG2, ABCD3, TAP1, CFTR, ABCA1, ABCC8, ABCA6, ABCA5, ABCA7, ABCB5, ABCC11, ABCC4, ABCC12, ABCB10, ABCD2, ABCD1, ABCA2, ABCG4, ABCA12, ABCG8
